Gene lists read by software from the paper's tables and supplementary files (Rummagene). Names were converted to human gene symbols, whatever the organism studied; row order is not kept.

Genes (7): AGER HOXA13 IGF2BP1 KRT6A NTSR1 SACK1A TMPRSS11E
Column: fgene-14-1112671.nxml--Gene
Caption: FAM83A-AS1 were up-regulated in the stage III-IV patients than in the stage I-II patients (**Table 3**)  Clinical correlation analysis of EMT-LUAD related genes with independent significant prognostic valueAGERFAM83AHOXA13IGF2BP1NTSR1KRT6AFAM83A-AS1TMPRSS11ERisk Score

Paper: PMC9942681
